Paper: PMC10775456
Gene lists read by software from the paper's tables and supplementary files (Rummagene). Names were converted to human gene symbols, whatever the organism studied; row order is not kept.

Column: 12877_2023_Article_4645.nxml--Group_and_GP
Genes (8): BRI3, C2, C3, C4A, C5, C6, C7, OR6A2
